Paper: PMC4628754
Gene lists read by software from the paper's tables and supplementary files (Rummagene). Names were converted to human gene symbols, whatever the organism studied; row order is not kept.

Column: BMRI2015-431725.nxml--Unnamed_0
Caption: In **Table 2**  Test results comparing prestressor resting values (ANOVA), mean values during the psychosocial stress procedure, and reactivity and recovery (ANOVA for repeated measures) between the patient and healthy groupSBPMFDBPHRCOTPREHRVAACORT
Genes (6): CORT TPR DBP AQP1 TEAD1 HR
